Paper: PMC11310219
Source: Rummagene, which extracts columns of genes from supplementary tables. Genes are given as human symbols even where the study used another organism, and not in the table's order.

Column: 41467_2024_50969_MOESM1_ESM.pdf-2-Unnamed_0
Genes (5): MSH2 CD274 MLH1 MSH6 PMS2
